Paper: PMC13564074
Gene lists read by software from the paper's tables and supplementary files (Rummagene). Names were converted to human gene symbols, whatever the organism studied; row order is not kept.

Column: jciinsight-11-202159-s024.pdf-8-Marker
Genes (8): CCR4, CCR6, CCR7, CD14, CD19, CD38, CD4, CXCR3

Column: jciinsight-11-202159-s024.pdf-9-Marker
Genes (10): CCR4, CCR6, CCR7, CD14, CD19, CD38, CD4, CXCR3, IL17A, IL4

Column: jciinsight-11-202159-s024.pdf-11-Marker
Genes (10): CCR4, CCR6, CCR7, CD14, CD19, CD38, CD4, CXCR3, CXCR5, LAG3
